Gene lists read by software from the paper's tables and supplementary files (Rummagene). Names were converted to human gene symbols, whatever the organism studied; row order is not kept.

Genes (17): ACTB, FLNA, FLNB, GYS1, LRPPRC, MYH10, MYH9, NCKAP1, NDUFA11, NDUFS1, NUBPL, OXSM, PRDX1, RPN1, SLC3A2, SLC7A11, TLN1
Column: 41698_2025_834_MOESM1_ESM.pdf-3-Gene_Symbol; 41698_2025_834_MOESM1_ESM.pdf-3-Ensembl

Genes (10): ACTB, FLNA, FLNB, MYH10, NCKAP1, NDUFA11, NDUFS1, NUBPL, RPN1, SLC7A11
Column: 41698_2025_834_MOESM1_ESM.pdf-5-Gene_Symbol

Paper: PMC11850913
